Gene lists read by software from the paper's tables and supplementary files (Rummagene). Names were converted to human gene symbols, whatever the organism studied; row order is not kept.

Genes (10): FOSL1, SETD3, CD28, CARM1, ENO1, AK1, AACS, MYLK, RAC2, MINK1
Column: supp_017897_DMM017897supp.pdf-12-HIRA
Caption: Supplementary Material

Paper: PMC4527278
